Paper: PMC8276549 (part 1 of 2)
Gene lists read by software from the paper's tables and supplementary files (Rummagene). Names were converted to human gene symbols, whatever the organism studied; row order is not kept.

Column: 41556_2021_706_MOESM2_ESM.xlsx-Supp_Table_2_DDA_DIG_infinite-Var7
Caption: 3h and 5b were treated with digitonin, SLO or GBI followed by APEX2 biotinylation reaction40,4**1**  Supplementary Table 1: ATG9A partners and quantitative changes identified by proximity biotinylation and LC-MS/MS (Data Dependent Acquisition, DDA) in 293TAPEX2-ATG9A cells subjected to PM damage by digitonin (Dig). Data, spectral counts and fold change relative to control (full medium); n=3 independent biological samples per group (digitonin or full medium control)Supplementary Table 2: List of ATG9A partners with an infinite fold change upon PM damage with digitonin. Values derived from data in Table 1.Supplementary Table 3: ATG9A partners and quantitative changes identified by proximity biotinylation and LC-MS/MS (Data Dependent Acquisition, DDA) in 293TAPEX2-ATG9A cells subjected to PM damage by Streptolysin O (SLO). Data, spectral counts and fold change relative to control (no SLO); n=3 independent biological samples per group (SLO or no SLO control.Supplementary Table 4: List of ATG9A partners with an infinite fold change upon PM damage by SLO. Values derived from data in Table 3.Supplementary Table 5: ATG9A partners and quantitative changes identified by proximity biotinylation and LC-MS/MS (Data Dependent Acquisition, DDA) in 293TAPEX2-ATG9A cells subjected to PM damage by glass bead injury (GBI). Data, spectral counts and fold change relative to control (no GBI); n=3 independent biological samples per group (GBI or no GBI control.Supplementary Table 6: List of ATG9A partners with an infinite fold change upon PM damage by GBI. Values derived from data in Table 5.Supplementary Table 7: Summary of notable ATG9A partners and associated spectral counts. Categories include ATG proteins, known ATG9A interactors, Rab and RabGAPs, and adaptor proteins. All values based on data in Table 1.Supplementary Table 8: Summary of the ESCRT proteins detected by LC-MS/MS (DDA) in the proximity of ATG9A and associated spectral counts. All values based on data in Table 1.Supplementary Table 9: Percent coverage of ALIX (PDCD6I) and TSG101 proteins identified as ATG9A partners in Table 1. The peptides highlighted in yellow in ALIX and TSG101 protein sequences are represented in LC-MS/MS spectra.Supplementary Table 10: Notable ATG9A interactors from ESCRT, ATG/autophagy factors and annexin categories. Data Independent Acquisition (DIA). Cells were treated with EBSS, LLOMe or CCCP (3 biologically independent samples each) and normalized intensity fold change (compared to control conditions) represented. Also shown are numbers of peptides per prottein entity
Genes (1512): AAAS AAMP AAR2 AATF ABCB1 ABCF3 ABHD12B ABL1 ABR ACACA ACACB ACBD5 ACIN1 ACOT2 ACOX1 ACSL4 ACTL9 ACTN4 ADAMTS5 ADAMTSL1 ADD2 ADD3 ADH5 ADNP2 ADSL AFDN AFG2B AFTPH AGAP3 AGO2 AGTPBP1 AGTRAP AHNAK AK2 AK6 AKAP8 AKR1A1 AKT1S1 AKT2 AKTIP ALB ALDH1A3 ALDH3A2 ALDH3B1 ALDH7A1 ALG1 ALG5 ALYREF AMOT AMOTL1 AMPD2 ANAPC1 ANAPC5 ANAPC7 ANK2 ANK3 ANKFY1 ANKLE2 ANKRD11 ANKRD26 ANKRD28 ANKRD52 ANKS1A ANP32D ANXA1 ANXA13 ANXA4 ANXA5 ANXA6 AP1M1 AP1S1 AP2S1 AP3B2 AP3D1 AP3M2 AP4B1 APC APEH APMAP APOL2 ARAP1 ARFGAP2 ARFGAP3 ARFGEF1 ARFIP2 ARGLU1 ARHGAP1 ARHGAP11A ARHGAP21 ARHGDIA ARHGEF1 ARHGEF12 ARHGEF2 ARID1A ARID1B ARIH1 ARL1 ARL2 ARL5B ARMC6 ARPC1A ARPC1B ARPC3 ARPP19 ASB6 ASCC1 ASCC2 ASMTL ASPH ATAD1 ATAD5 ATE1 ATG7 ATG9B ATL2 ATP11B ATP11C ATP12A ATP13A1 ATP13A3 ATP1A4 ATP1B1 ATP2A1 ATP2A3 ATP2B2 ATP4A ATP5F1A ATP6V0A1 ATP6V0D1 ATP6V1C1 ATP6V1E1 ATP6V1E2 ATP6V1G2 ATP9A ATP9B ATRX ATXN2 AUP1 AURKA AZI2 BABAM1 BACH1 BAG3 BAG6 BAIAP2 BASP1 BBS2 BCAP31 BCAT1 BCR BLK BLOC1S2 BMP2K BOLA2-SMG1P6 BORCS6 BPNT1 BPNT2 BPTF BRCC3 BRK1 BROX BRPF1 BRWD1 BSDC1 BUD31 BZW2 C1orf174 C1orf198 C1orf226 C2CD5 C6orf120 C6orf132 CA2 CA8 CALM1 CALML5 CALU CAMK1 CAMK1D CAMK2A CAMK2B CAMK2G CAMSAP2 CAMSAP3 CANX CAP1 CARMIL1 CASK CASP14 CAV1 CAVIN1 CBX5 CCAR1 CCDC14 CCDC22 CCDC47 CCDC59 CCDC85C CCDC93 CCNA2 CCSAP CCT3 CCZ1B CD99L2 CDAN1 CDC16 CDC23 CDC37 CDC40 CDC42 CDC42EP1 CDC45 CDC7 CDK11A CDK12 CDK15 CDK16 CDK17 CDK3 CDK5RAP2 CDK5RAP3 CDK6 CDS2 CENPB CENPF CEP120 CEP170B CEP290 CEP43 CEPT1 CERS6 CERT1 CFAP410 CFAP97 CGN CHCHD3 CHCHD4 CHD1 CHD1L CHD4 CHD5 CHD6 CHD7 CHD8 CHD9 CHERP CHID1 CHORDC1 CHTF18 CHUK CIAO1 CIAO2B CIP2A CIRBP CISD2 CKAP4 CKM CKMT1A CLASP2 CLIC1 CLIP1 CLK4 CLPB CLPTM1L CLTA CLUH CMBL CMPK1 CMSS1 CMTR2 CMYA5 CNDP2 CNN2 CNOT2 CNOT3 CNOT7 COA6 COG2 COG3 COG4 COG5 COMMD3-BMI1 COMMD4 COMT COPB1 COPB2 COPS6 COPS7A COPZ1 COX17 CPAP CPNE2 CPNE3 CPNE4 CPNE5 CPNE6 CPNE7 CPNE8 CPNE9 CPPED1 CPSF6 CPSF7 CPVL CRACD CRBN CREB3L1 CRLF3 CRNKL1 CROCC CRYZ CSNK1A1 CSNK1A1L CSNK1D CSNK2A1 CSNK2A2 CSNK2A3 CSRP1 CSTF3 CTAGE1 CTDP1 CTNNA1 CTNNA2 CTNND1 CTNND2 CTTN CTU1 CTU2 CUEDC2 CUL3 CUL7 CUL9 CYB5B CYB5R1 CYB5R3 CYP4X1 CYP51A1 DAD1 DAGLB DAZAP1 DBN1 DCAF13 DCAF8 DCK DCP1A DCTN2 DCX DCXR DDB1 DDOST DDRGK1 DDT DDX11 DDX18 DDX19A DDX23 DDX39B DDX49 DDX55 DDX59 DFFB DHFR DHRS7B DHX30 DHX40 DIABLO DIAPH1 DIAPH3 DLG1 DLG2 DMXL1 DNAH10 DNAJB1 DNAJB6 DNAJC10 DNAJC21 DNAJC6 DNAJC7 DNM3 DNMT1 DNPEP DOCK11 DOCK6 DOCK8 DOP1B DPCD DPH6 DPM1 DPM3 DPP3 DPP9 DPY19L1 DPYSL2 DSG1 DST DTNA DTNB DTNBP1 DTYMK DUSP11 DUSP3 DUT DVL1 DYNC1H1 DYNC1LI2 ECE1 ECPAS ECT2 EED EEF1D EEF1E1 EEF2K EEFSEC EHD1 EHD3 EHHADH EIF2A EIF2B1 EIF2B2 EIF2B4 EIF2B5 EIF3B EIF3H EIF3L EIF3M EIF4A1 EIF4A2 EIF4E EIF4G2 EIF4G3 EIPR1 ELANE ELMO2 ELOA EMC1 EMC2 EMC3 EMC4 EMC8 EMD EML1 ENO2 ENO3 ENSA ENTR1 EPB41 EPB41L1 EPB41L3 EPN2 EPN3 ERBIN ERC1 ERCC2 ERH ERI1 ERICH1 ERLIN1 ERLIN2 ERO1A ERO1B ERP44 ESYT1 ESYT2 EXOC1 EXOC2 EXOC6 EXOSC8 EXOSC9 EYA3 FABP5 FAF2 FAM133B FAM234B FAM3C FAM91A1 FANCG FARP1 FARP2 FBL FBXO17 FBXO22 FDPS FGFR1 FGFR3 FGFR4 FGR FH FHIP2A FHL1 FHL3 FIGNL1 FIS1 FKBP8 FLG FLNB FLOT1 FLYWCH2 FMNL2 FMNL3 FN3KRP FNBP1 FNBP1L FRK FSCN1 FSD1 FYCO1 GALNT2 GALNT7 GAN GAPVD1 GAR1 GATD3 GBA1 GBE1 GBF1 GCA GCC2 GCLM GDI2 GEMIN8 GET3 GET4 GFAP GFUS GGA3 GINS3 GIT1 GLE1 GMDS GMFB GMPPA GMPPB GNA11 GNA12 GNAI1 GNAI2 GNAI3 GNAO1 GNAQ GNAS GNAT2 GNAT3 GNE GNG12 GNG5 GNPAT GNPDA2 GOLGA2 GOLGA7 GOLGB1 GPATCH1 GPATCH4 GPBP1 GPD1L GPR107 GPX1 GPX4 GRHPR GTF3C2 GULP1 H1-0 H1-6 H3-3A H3-3B H3-7 H3C1 HACD3 HAT1 HAUS3 HAUS4 HAUS8 HBA1 HBA2 HBS1L HCFC1 HCK HDAC1 HDAC2 HDDC2 HDGF HDHD2 HDLBP HEATR3 HEATR6 HEBP1 HELLS HERC2 HERC5 HIF1AN HINT1 HK2 HLA-A HLA-B HLA-C HLCS HLTF HM13 HMCES HMGB1 HMGB2 HMGXB4 HMOX2 HNRNPCL1 HNRNPCL2 HNRNPD HNRNPLL HNRNPU HOOK3 HPCA HPCAL1 HSD17B12 HSD17B4 HSP90B1 HSPA12A HSPA14 HSPA8 HSPA9 HSPBP1 HSPD1 HTATSF1 HYOU1 IDH1 IFIT5 IFRD1 IFT25 IFT81 IGBP1 IGF1 IGF1R IKBKB IKBKG IMP4 IMPA1 INPP4A INPP5F INTS2 IPO11 IPO4 IPO5 IQGAP2 IQGAP3 IQSEC1 ISG20L2 ISOC1 IST1 ISYNA1 ITCH ITPA ITPK1 ITPR2 ITPR3 ITSN1 ITSN2 JMY KANK2 KAT7 KATNB1 KBTBD11 KDM1A KDM3B KHDRBS3 KIF23 KIF2A KIF2B KIF2C KIF3A KIF3B KIF4B KIFAP3 KIFBP KLC1 KLC4 KMT2B KNSTRN KNTC1 KPNA1 KPNA6 KPNB1 KPRP KRR1 KRT12 KRT17 KRT222 KRT23 KRT26 KRT31 KRT33A KRT33B KRT34 KRT74 KRT79 KRT8 KRT80 KRT81 KRT83 KRT85 KRT86 KTN1 L3HYPDH LAGE3 LAMTOR2 LAMTOR3 LAP3 LARP1B LARP7 LBR LCMT2 LEMD2 LEMD3 LGALS3 LIG1 LIN7C LMAN2 LMF2 LMNA LMNB2 LMO7 LOXHD1 LPCAT1 LPIN2 LPP LRBA LRCH2 LRCH3 LRRC1 LRRC41 LRRC59 LRRFIP2 LSM14B LSS LTN1 LUC7L LXN LYPLAL1 LZTR1 LZTS2 MACF1 MACROH2A2 MAGT1 MAK MAP1A MAP1S MAP2K2 MAP4K4 MAP7 MAP7D1 MAPK10 MAPK3 MAPK9 MAPRE3 MARK2 MARK3 MARVELD2 MAST4 MAT2B MATR3 MAVS MBD1 MCM7 MCRIP2 MCTS1 MCTS2 MDN1 MELK METAP2 METTL1 METTL13 MFF MGMT MIA2 MIA3 MICOS13 MINDY3 MINK1 MMP24OS MOGS MORC2 MORF4L1 MOSPD2 MPDZ MPI MPP1 MPP2 MPRIP MPST MRPS5 MRTO4 MSH3 MSI1 MSI2 MSMO1 MTA1 MTCL2 MTDH MTR MTX2 MTX3 MVD MVK MXRA7 MYCBP MYCBP2 MYG1 MYL6 MYL6B MYO18A MYO5A MYO9B N4BP2 NAA16 NAA50 NACA NANS NAPA NARS1 NAT10 NAXE NBAS NBR1 NCDN NCLN NCOA4 NCS1 NDC80 NDE1 NDEL1 NDRG1 NDRG3 NEBL NEDD4 NEDD8 NEDD8-MDP1 NEK7 NEMP1 NENF NEURL4 NEXN NF1 NF2 NFIA NFIC NFX1 NFXL1 NHERF1 NHERF2 NIF3L1 NIFK NIP7 NIPBL NIPSNAP1 NIT2 NKAP NME3 NME7 NOB1 NOL10 NOL11 NOP58 NPEPPS NPM1 NR2F2 NRDC NSDHL NSMCE3 NSUN5 NT5C1B NT5C2 NT5C3A NTMT1 NUB1 NUBP1 NUBP2 NUDCD2 NUDT10 NUDT12 NUDT16L1 NUDT21 NUDT4B NUMB NUP153 NUP210 NUP54 NUP62 NUP93 NUSAP1 NUTF2 NXF1 OGA OPA1 ORC3 OSBP2 OSBPL10 OSBPL11 OSBPL8 OSBPL9 OSGEP OTUD4 P4HA1 P4HB PA2G4 PABPC5 PABPN1 PACSIN3 PAF1 PAFAH1B2 PAGR1 PAIP1 PAIP2 PAK3 PALM2AKAP2 PALS1 PAPOLA PAPSS1 PARK7 PARP9 PCCA PCM1 PCNX3 PDCD2L PDCD6 PDE4DIP PDLIM7 PDXP PDZD11 PEA15 PEDS1-UBE2V1 PEX10 PEX11B PEX14 PEX5 PEX6 PFDN4 PFKM PFN1 PFN2 PGD PGK2 PGLS PGM2 PGM3 PGP PGRMC1 PGRMC2 PHF8 PHGDH PHKB PHLDB2 PI4KA PIBF1 PIGK PIGU PIK3C3 PIK3R2 PIK3R3 PIN1 PIP4K2C PIP5K1A PIP5K1C PITPNB PKLR PKP4 PLD3 PLEC PLEKHA1 PLEKHA5 PLEKHG1 PLEKHG3 PLEKHM2 PLIN3 PLOD1 PLOD3 PLPBP PLXNB2 PM20D2 PML PMM2 PMVK POC1B-GALNT4 PODXL2 POGZ POLA1 POLD1 POLD3 POLR1C POLR1E POLR2C POLR2E POLR2G POLR2L POM121 POR PPA2 PPFIA1 PPIA PPM1A PPM1F PPP1R12A PPP1R12C PPP1R14C PPP1R21 PPP1R2B PPP1R9A PPP2R2B PPP2R2D PPP3CC PPP4C PPP4R1 PREB PRKACG PRKAG2 PRKAR1A PRKAR1B PRKCB PRKD2 PRKD3 PRMT5 PRPF19 PRPF38A PRPH PRPS1L1 PRPS2 PRPSAP1 PRRC1 PRRC2C PSAT1 PSMA1 PSMA3 PSMA4 PSMA7 PSMA8 PSMB6 PSMC3 PSMC5 PSMC6 PSMD1 PSMD6 PSMD8 PSME1 PSMF1 PSPH PTBP2 PTK2 PTK6 PTK7 PTPN1 PTRH2 PUF60 PURA PXN R3HDM1 RAB11A RAB11FIP1 RAB11FIP5 RAB13 RAB14 RAB18 RAB29 RAB2A RAB2B RAB30 RAB32 RAB33B RAB34 RAB35 RAB39A RAB39B RAB3A RAB3C RAB3GAP1 RAB43 RAB4A RAB5C RAB6A RAB6B RAB7A RAB8B RAB9B RABEP1 RABGAP1 RABGGTB RABL3 RACGAP1 RAD21 RAD50 RAE1 RALA RALGAPA1 RALY RAP1B RAP1GDS1 RAP2A RAVER1 RBBP4 RBBP6 RBBP7 RBM27 RBM3 RBMS1 RBMX RBMXL3 RC3H2 RCN1 RDH11 RECQL4 REL RELA REPS1 RER1 RFC5 RIC8A RIF1 RMP64 RNASEH2A RNPS1 ROR2 RP9 RPA2 RPAP2 RPLP0 RPN1 RPN2 RPP14 RPP38 RPRD1A RPS15 RPS19 RPS4Y2 RPS6KA1 RPS6KA3 RPS6KB2 RRAS2 RRBP1 RSBN1 RSL1D1 RTCA RTL8C RTN1 RTN4 RTRAF RUFY1 S100A10 S100A11 S100A9 SACK1D SACM1L SAE1 SAFB SAFB2 SAMHD1 SAP18 SASS6 SBF1 SBSN SCFD1 SCML1 SCML2 SCPEP1 SCRIB SCRN2 SCYL1 SDAD1 SDCBP SEC11A SEC13 SEC14L1 SEC22B SEC23B SEC31A SEC61A1 SEC61B SEC62 SEC63 SEH1L SEL1L SEMG1 SEPTIN11 SEPTIN14 SEPTIN6 SEPTIN8 SESN2 SETD3 SF1 SF3A1 SF3A3 SF3B2 SGPL1 SGTA SH3GLB2 SHKBP1 SHMT1 SHMT2 SHPK SIGMAR1 SIN3B SIPA1L1 SIRT1 SKA1 SKIC2 SLAIN2 SLC12A2 SLC12A4 SLC12A6 SLC12A7 SLC1A3 SLC1A5 SLC25A5 SLC27A2 SLC30A7 SLC38A1 SLC39A14 SLC39A7 SLC4A7 SLC7A5 SLTM SMAD5 SMARCA4 SMARCAD1 SMARCB1 SMARCD2 SMCHD1 SMG1 SMG6 SMG8 SMN1 SMU1 SNAP29 SNAP91 SNAPIN SNRPA SNRPB SNRPF SNRPN SNTB2 SNU13 SNW1 SNX5 SOAT1 SORBS1 SORBS3 SORT1 SPATS2 SPC24 SPCS3 SPECC1 SPECC1L SPEN SPG21 SPOUT1 SPRR3 SPTB SPTBN2 SPTBN4 SPTLC1 SRA1 SRBD1 SRGAP2 SRP14 SRPK3 SRPRA SRPRB SRR SRSF10 SRSF11 SRSF4 SRSF6 SRSF9 SSR3 SSR4 ST13 STAG2 STAT1 STAT5B STAU2 STEAP2 STIP1 STK26 STK39 STRN STRN3 STRN4 STT3B STUB1 STX10 STX16 STX17 STX18 STXBP1 STXBP4 SUB1 SUMO1 SUMO2 SUN1 SURF2 SVIL SYMPK SYNE2 SYNGR1 SYNJ1 SYNRG SYP TAB1 TACC1 TACC2 TACC3 TAF6 TAF6L TANC1 TAOK1 TAPBP TARDBP TAX1BP1 TBC1D31 TBC1D4 TBC1D9B TBCA TBCB TBCD TBCE TBL1XR1 TBL2 TBP TCERG1 TCP1 TDRD3 TECR TEX264 TFCP2 TFE3 TFR2 THEM6 THOC1 THOP1 THRAP3 THUMPD1 THUMPD3 TK1 TKT TM9SF4 TMED5 TMED9 TMEM214 TMEM38B TMEM41B TMEM63A TMEM97 TMF1 TMOD1 TMOD2 TMOD3 TMTC3 TMUB1 TMX1 TMX3 TNKS TNRC6A TNRC6C TOM1 TOMM20 TOP1MT TOP3B TOR1AIP1 TOR1AIP2 TP53BP1 TP53RK TPD52 TPD52L2 TPM1 TPM2 TPM3 TPM4 TPR TPT1 TPX2 TRAF7 TRAPPC10 TRAPPC5 TRIM32 TRIM41 TRIM9 TRIO TRIOBP TRIP11 TRIP12 TRMT1 TRMT112 TRMT61A TRO TRRAP TSC1 TSC2 TSNAX TSPYL1 TSR1 TTC19 TTC27 TTF2 TTI2 TUBA4A TUBB6 TUBG2 TUFT1 TUT4 TUT7 TYSND1 UACA UAP1 UBA1 UBA3 UBAP2L UBE2C UBE2E2 UBE2G2 UBE2M UBE2R2 UBE2V1 UBE2V2 UBE3C UBE4A UBFD1 UBL5 UBQLN1 UBR5 UBTF UBXN4 UCHL3 UCHL5 UFD1 UFM1 UGGT1 UGT8 ULK3 UMPS UPF3B URB2 URI1 USP13 USP15 USP34 USP39 USP48 USP7 USP8 UTP11 UTP14A UTRN UXT VAPA VAPB VASP VCP VDAC2 VLDLR VPS11 VPS16 VPS35L VPS37B VPS4B VPS50 VPS51 VPS8 WASF1 WASHC4 WASHC5 WASL WBP2 WDFY1 WDR11 WDR26 WDR41 WDR72 WDR76 WDR81 WIPF2 WIPF3 WIPI2 WIZ WNK2 WNK4 XPC XPNPEP1 XPO4 XPOT XPR1 XRCC1 YARS1 YBX2 YLPM1 YRDC YWHAE YWHAH ZC3H11A ZC3H11B ZC3H14 ZC3H15 ZC3H4 ZCCHC17 ZFR ZMPSTE24 ZNF207 ZNF277 ZNF326 ZNF382 ZNF428 ZNF479 ZNF512B ZNF525 ZNF558 ZNF638 ZNF66 ZNF689 ZNF740 ZNF831 ZNF865

Column: 41556_2021_706_MOESM2_ESM.xlsx-Supp_Table_4_DDA_SLO_infinite-Var7
Genes (1592): AAAS AAK1 AAMP AAR2 AATF ABL1 ABRACL ABT1 ACACA ACACB ACAD11 ACAP2 ACIN1 ACO1 ACOT2 ACP1 ACSL4 ACTG2 ACTL6A ACTL9 ACTN1 ACTN4 ACTR10 ADAMTS5 ADD2 ADD3 ADH5 ADI1 ADO ADSL AFDN AFG2B AGAP3 AGL AGTPBP1 AK2 AKAP8 AKAP9 AKR1A1 AKT1S1 ALB ALDH3A2 ALDH9A1 ALG5 ALKBH5 AMPD2 ANAPC1 ANAPC4 ANAPC5 ANAPC7 ANKFY1 ANKRD28 ANP32D ANP32E ANXA4 ANXA6 AP1G2 AP1M1 AP1S2 AP3D1 AP3M2 AP4B1 AP4M1 AP4S1 APEH APMAP APOL2 APPL1 ARAP1 ARFGAP2 ARFGEF1 ARFIP1 ARFIP2 ARGLU1 ARHGAP11A ARHGDIA ARHGEF7 ARL1 ARL3 ARL6 ARMC6 ARPC1B ARPC3 ARPC5 ASB6 ASCC1 ASCC2 ASMTL ASPH ASPM ASPSCR1 ATAD1 ATAD3A ATAD5 ATG13 ATG7 ATP12A ATP13A1 ATP1A4 ATP2A1 ATP2A3 ATP2B2 ATP4A ATP5F1A ATP5IF1 ATP6V0A2 ATP6V0D1 ATP6V1B1 ATP6V1C1 ATP6V1D ATP6V1E1 ATP6V1F AUP1 BABAM1 BACH1 BAG6 BAIAP2 BANF1 BASP1 BAZ1A BAZ2A BCAP31 BCAR1 BCAS2 BCR BLOC1S1 BLOC1S2 BLTP3A BNIP1 BOD1L1 BOLA2 BOLA2-SMG1P6 BPNT1 BRCC3 BRD1 BRD2 BRF1 BRI3BP BRK1 BROX BRPF1 BRWD1 BSDC1 BTAF1 BUD23 BUD31 C12orf57 C1orf167 C1orf174 C1orf198 C5orf24 C7orf25 C9orf78 CAAP1 CALCOCO1 CALCOCO2 CALM1 CALML3 CALML5 CALU CAMK2B CAMK2G CAMSAP3 CANX CAP1 CAP2 CAPNS1 CAPZA2 CAPZB CASC3 CASD1 CASK CASP14 CAST CAT CAV1 CAVIN1 CBX1 CBX5 CCAR1 CCAR2 CCDC12 CCDC43 CCDC47 CCDC59 CCDC71L CCDC85C CCDC93 CCNA2 CCNI2 CCNK CCNT1 CCSAP CD2BP2 CD99L2 CDAN1 CDC23 CDC26 CDC37 CDC42 CDC73 CDCA3 CDCA5 CDK11A CDK12 CDK14 CDK16 CDK17 CDK18 CDK5 CDK5RAP3 CDKN2A CELF1 CENPB CENPE CENPVL1 CENPVL3 CEP152 CEP192 CEP41 CEP43 CEP97 CERS6 CERT1 CETN1 CETN2 CFAP20 CFAP410 CGNL1 CHAF1A CHCHD3 CHCHD4 CHCHD6 CHD1 CHD1L CHD5 CHD6 CHD7 CHD8 CHD9 CHERP CHLSN CHTF18 CHUK CIAO1 CIAO3 CIRBP CISD2 CKAP4 CKM CKMT1A CLASP2 CLCC1 CLIC1 CLNS1A CLP1 CLPB CLPTM1L CLUH CMBL CMSS1 CMYA5 CNOT2 CNOT3 CNOT7 COA6 COA7 COG2 COG3 COG4 COIL COLEC12 COMMD1 COMMD10 COMMD3-BMI1 COMMD4 COMMD5 COMMD9 COMT COPB1 COPB2 COPS7A COPS7B COPS9 COPZ1 CORO1B CORO2B COX17 COX6B1 CPD CPNE3 CPNE4 CPNE5 CPNE6 CPNE7 CPNE8 CPNE9 CPOX CPSF1 CPSF2 CPSF3 CPSF4 CPSF6 CPSF7 CRBN CREB1 CRK CRLF3 CRNKL1 CROCC CRYZ CRYZL1 CSN1S1 CSNK1A1 CSNK1A1L CSNK1D CSRP1 CSTF1 CSTF2 CSTF2T CTAGE1 CTBP1 CTDP1 CTNNA2 CTNNAL1 CTR9 CTU1 CTU2 CUEDC2 CUL3 CWC15 CYB5A CYB5B CYB5R3 CYCS CYP4X1 CYP51A1 CYRIB DARS1 DAZAP1 DBR1 DCAF13 DCAF8 DCD DCK DCP1A DCPH1 DCTD DCTN2 DCTN3 DCTN5 DCTN6 DCXR DDB1 DDOST DDT DDX10 DDX11 DDX39A DDX39B DDX3X DDX3Y DDX49 DDX5 DDX55 DDX56 DDX59 DEK DFFB DHFR2 DHX36 DIABLO DIAPH1 DIAPH3 DICER1 DLG1 DLG2 DLG3 DNAH10 DNAJB1 DNAJB12 DNAJB6 DNAJC1 DNAJC2 DNAJC21 DNAJC6 DNM3 DNMBP DNMT1 DOCK4 DOCK6 DOP1B DPH2 DPH6 DPM1 DPP9 DPY19L1 DPY30 DPYSL2 DPYSL3 DPYSL5 DRAP1 DRG2 DSG1 DST DTNBP1 DTYMK DUS3L DUSP11 DUSP3 DUT DYNC1H1 DYNC1LI2 DYNLRB1 DYNLRB2 ECD ECPAS ECT2 EDF1 EEF1D EEF2K EFHD2 EFL1 EHBP1 EHD3 EHMT2 EIF1 EIF1AX EIF2A EIF2B1 EIF2B3 EIF2B4 EIF2B5 EIF3B EIF3G EIF3H EIF3L EIF3M EIF4A1 EIF4A2 EIF4G2 EIF4G3 EIPR1 ELAC2 ELANE ELAVL2 ELMO2 ELOB EMC1 EMC2 EMC3 EMC8 EMD ENOPH1 ENSA EPB41 EPB41L3 EPHX1 EPN2 EPN3 ERBIN ERC1 ERCC2 ERH ERICH1 ERLIN1 ERLIN2 ERO1A ESF1 ESRP2 ESYT1 ESYT2 EXOC1 EXOC2 EXOC3 EXOC5 EXOC6 EXOSC8 FABP5 FAF1 FAF2 FAM114A2 FAM133B FAM91A1 FARP1 FBXO22 FDPS FERMT2 FGFR1 FGFR4 FGR FH FHIP2A FHL1 FHL3 FIGNL1 FIS1 FKBP8 FLG FLOT1 FLYWCH1 FLYWCH2 FMNL2 FMNL3 FN3KRP FNDC3A FNTA FOXO1 FRG1 FRK FSCN1 FSD1 FYTTD1 G3BP2 GAK GAN GART GATD1 GATD3 GBE1 GBF1 GCA GCLM GDI2 GEMIN2 GET1 GET1-SH3BGR GET4 GFAP GGA1 GGA2 GGT7 GID8 GIGYF1 GIGYF2 GINS3 GIPC3 GIT1 GLE1 GLUD1 GLUL GMFB GMPPA GMPPB GNA12 GNA13 GNAI1 GNAI2 GNAI3 GNAO1 GNAQ GNB1L GNB3 GNE GNG12 GNG5 GNPAT GOLGA3 GORASP2 GPATCH8 GPD1L GPHRA GPSM1 GPX4 GRHPR GSK3B GSN GSTM3 GSTO1 GTF2F1 GTF2IRD2B GTF3C1 GTF3C2 GTF3C5 GTPBP2 GUF1 H1-0 H1-3 H3-3B HACD3 HACL1 HAT1 HAUS1 HAUS3 HAUS4 HAUS6 HAX1 HBA1 HBA2 HCFC1 HCK HDAC1 HDAC2 HDDC2 HDGF HDLBP HEBP1 HELLS HERC2 HERC5 HGS HIRIP3 HK3 HLA-A HLA-C HLTF HM13 HMCES HMGB1 HMGB2 HMGXB4 HMOX2 HNRNPCL1 HNRNPCL2 HNRNPD HOOK1 HOOK3 HOXA10 HOXA5 HOXB8 HSD17B12 HSD17B4 HSP90AA1 HSP90B1 HSPA12A HSPA9 HSPBP1 HSPD1 HSPH1 HTRA2 HUWE1 HYOU1 IFRD1 IFT57 IGF1 IGF2R IGHMBP2 IK IKBKB IMMT IMPA1 IMPDH2 INPP4A INPP5F INTS2 INTS4 INTS7 IPO11 IPO4 IQCB1 IQGAP2 IQGAP3 IRAK1 ISG20L2 ISOC1 ITPA ITPK1 ITPR2 ITPR3 KAT7 KATNAL2 KATNB1 KCTD8 KDM1A KDM1B KHDC4 KHDRBS3 KIAA1191 KIF13A KIF13B KIF14 KIF21A KIF23 KIF2A KIF2C KIF3A KIFAP3 KLC1 KLC2 KLC4 KLHDC4 KMT2B KNSTRN KNTC1 KPNA1 KPNA6 KPRP KRT12 KRT13 KRT17 KRT222 KRT24 KRT25 KRT28 KRT31 KRT33A KRT33B KRT34 KRT8 KRT81 KRT83 KRT84 KRT85 KRT86 KTN1 L3HYPDH L3MBTL3 LAGE3 LAMTOR2 LAMTOR3 LANCL1 LAP3 LARP7 LATS1 LBR LCMT2 LCOR LDHA LIG1 LIN28B LIN7B LIN7C LMAN2 LMF2 LMNA LMNB2 LMO7 LMOD1 LPCAT1 LPCAT2 LPIN2 LPP LRBA LRP1 LRRC41 LRRC59 LRRFIP2 LSM1 LSM14A LSM14B LSM6 LSM7 LSS LTN1 LXN LYPLA2 LYPLAL1 MACF1 MACROH2A2 MAGED1 MAK MAP1A MAP2K1 MAP2K2 MAP2K3 MAP2K4 MAP3K7 MAP4K4 MAP7 MAP7D1 MAPK10 MAPK3 MAPK8IP3 MAPK9 MAPRE3 MAPT MARK1 MARK3 MAT2B MATR3 MAVS MAZ MBD1 MBD3 MCM2 MCM7 MCRIP1 MCRIP2 MCTS1 MCTS2 MDH1 MDN1 MEA1 MECP2 MELK METAP2 METTL1 MGMT MIA2 MIA3 MICALL1 MICU1 MICU2 MIOS MKRN1 MLF2 MLH1 MLXIP MMP24OS MOB4 MOGS MON2 MORF4L1 MORF4L2 MPI MPP2 MPRIP MPST MRI1 MRPL20 MRPS5 MRTO4 MSI1 MSI2 MTA1 MTA3 MTAP MTDH MTMR1 MTMR6 MTR MTX1 MTX2 MTX3 MVK MYBBP1A MYCBP MYEF2 MYG1 MYL3 MYL6 MYL6B MYO18A MYO1C MYO9B NAA10 NAA25 NACC1 NAE1 NANS NAP1L1 NAPA NARS1 NASP NAXE NBEAL1 NCAPD3 NCAPG2 NCBP3 NCLN NCOA5 NCOR1 NCS1 NDC80 NDE1 NDEL1 NDRG1 NDRG3 NDUFA8 NDUFS7 NEDD1 NEDD4 NEDD4L NEDD8 NEDD8-MDP1 NELFCD NEURL4 NEXN NF2 NFIC NFKB2 NFX1 NFXL1 NHERF1 NHERF2 NHP2 NIF3L1 NIFK NIP7 NIPBL NISCH NIT2 NME7 NMT1 NMT2 NOL10 NOL11 NOL7 NOMO1 NOMO3 NOP16 NOP58 NOSIP NPEPPS NPM1 NR2F1 NR2F2 NRDC NRDE2 NSA2 NSDHL NSMCE3 NSUN2 NSUN5 NT5C1B NT5C2 NT5C3A NTHL1 NTMT1 NTPCR NUB1 NUBP2 NUCKS1 NUDCD3 NUDT1 NUDT10 NUDT16L1 NUDT21 NUMB NUP153 NUP210 NUP35 NUP37 NUP42 NUP43 NUP50 NUP54 NUP58 NUP62 NUP93 NUTF2 NXN OFD1 OGA OPA1 ORC3 OSBPL8 OSGEP OSTF1 OTUD6B P4HA1 P4HB PA2G4 PABPC4 PABPC5 PABPN1 PACSIN3 PAF1 PAFAH1B3 PAGR1 PAIP1 PAIP2 PAK3 PALM2AKAP2 PALS1 PAN2 PAPSS1 PARD3 PARK7 PARP2 PBDC1 PC PCBP3 PCCA PCM1 PCNT PCNX3 PCYT2 PDCD10 PDCD2L PDCD6 PDE12 PDE4DIP PDLIM3 PDLIM4 PDRG1 PDXP PDZD11 PEA15 PEBP1 PELP1 PEX11B PEX14 PFDN1 PFDN4 PFDN6 PFN2 PGAM4 PGK2 PGLS PGM2 PGM3 PGP PGRMC1 PGRMC2 PHB2 PHF2 PHF3 PHF8 PHKA1 PHKB PHYHIP PI4KA PIAS2 PIH1D1 PIK3C3 PIK3R4 PIP4K2A PIP4K2C PIP5K1A PIP5K1C PITPNB PKN1 PKP4 PLCB1 PLCB3 PLEC PLEKHG3 PLIN3 PLK1 PLOD1 PLOD3 PLPBP PLPPR2 PM20D2 PML PMVK PNMA2 PNPO POLD1 POLD3 POLDIP3 POLE4 POLR1B POLR1C POLR1E POLR2D POLR2E POLR2G POLR3C POR PPA2 PPFIA1 PPFIBP1 PPIA PPID PPIL1 PPIL4 PPM1A PPP1CA PPP1R12C PPP1R14C PPP1R2B PPP1R9A PPP2R5A PPP2R5C PPP2R5E PPP3CC PPP4R1 PPP4R2 PPP6C PPP6R3 PQBP1 PRC1 PRDX5 PREB PRKAA1 PRKACG PRKAR1B PRKAR2A PRKCB PRKD3 PRKRA PRMT5 PRPF4 PRR12 PRRC2C PSMA2 PSMA6 PSMA8 PSMB5 PSMB7 PSMC1 PSMC5 PSMC6 PSMD1 PSMD2 PSMD4 PSMD6 PSMD8 PSMF1 PSMG2 PSPC1 PSPH PTBP2 PTGES2 PTK2 PTK6 PTPN1 PTPN13 PTPN18 PTRH2 PUF60 PUS1 PXN PYCR3 PYURF QKI R3HDM1 RAB11A RAB11FIP5 RAB13 RAB15 RAB18 RAB23 RAB2A RAB2B RAB30 RAB33B RAB34 RAB35 RAB3A RAB3B RAB3C RAB3GAP1 RAB4B RAB6A RAB6B RAB6D RAB8B RAB9B RABGAP1 RABGEF1 RABGGTB RABL3 RAC3 RAD21 RAD50 RAE1 RALA RALB RALGAPA1 RALGAPA2 RALY RAMAC RANBP10 RAP1B RAP1GDS1 RAPGEF6 RAVER1 RB1CC1 RBBP4 RBBP5 RBFOX1 RBFOX2 RBM10 RBM12 RBM12B RBM24 RBM26 RBM27 RBM34 RBM47 RBMS1 RBMS3 RBMX RBMXL3 RBPJ RC3H1 RCN2 RDH11 RDH13 RDX RECQL4 RECQL5 REL RELA REPS1 REPS2 REXO4 RFLNB RGS10 RIC8A RIOK1 RMDN1 RNASEH2A RNF126 RNF213 RNMT RNPS1 ROR2 RP9 RPA2 RPAP2 RPL23 RPL37A RPL7 RPN1 RPN2 RPP14 RPP38 RPRD1B RPRD2 RPS17 RPS2 RPS6KA2 RPS6KA3 RPTOR RRAS2 RRBP1 RSL1D1 RTCA RTL8C RTN4 RTRAF S100A10 S100A9 SACM1L SACS SAE1 SAFB SAFB2 SAMHD1 SAR1B SARNP SART3 SASS6 SBF1 SBSN SCAF1 SCAF11 SCFD1 SCIN SCML1 SCML2 SCRIB SCRN2 SCYL1 SEC13 SEC22B SEC23IP SEC61A1 SEC61B SEC63 SEH1L SENP1 SEPTIN11 SEPTIN6 SEPTIN8 SEPTIN9 SERPINF2 SERPINH1 SESN2 SETD1A SF1 SF3A3 SF3B4 SFPQ SFT2D2 SGPL1 SGTA SHMT1 SHPK SIKE1 SIN3B SIPA1L1 SIPA1L2 SIPA1L3 SKA2 SKA3 SKIC2 SKIC8 SLAIN2 SLC1A5 SLC20A2 SLC25A3 SLC25A5 SLC38A2 SLC39A7 SLC3A2 SLC4A7 SLFN11 SLTM SMAD4 SMAD9 SMAP1 SMAP2 SMARCC1 SMARCD1 SMARCD2 SMARCD3 SMARCE1 SMG1 SMG7 SMG8 SMN1 SMNDC1 SMS SMU1 SNAP91 SNAPIN SND1 SNF8 SNRPA SNRPB SNRPD2 SNRPF SNRPN SNTB1 SNU13 SNW1 SNX24 SNX5 SNX8 SOAT1 SORBS1 SORBS3 SPATS2 SPC24 SPCS3 SPECC1L SPEN SPG21 SPOUT1 SPRR3 SPTB SPTBN2 SPTBN4 SRBD1 SRCAP SRGAP1 SRGAP2 SRGAP2C SRM SRPK3 SRPRA SRPRB SRR SRSF11 SRSF2 SRSF9 SSB SSNA1 SSR3 SSR4 SSRP1 STAG2 STAT5A STAU2 STIP1 STK10 STK24 STK25 STRIP1 STT3B STUB1 STX17 STXBP1 STXBP4 SUB1 SUMO1 SUMO2 SURF2 SV2A SVIL SYF2 SYNE2 SYNGR2 SYNGR3 SYP SYT2 TACC3 TAF6L TANC1 TAOK1 TAPBP TARDBP TARS1 TBC1D4 TBC1D9B TBCA TBCB TBCD TBCE TBL1XR1 TBL2 TBP TCERG1 TCP1 TDRKH TECR TEX264 TFCP2 THOC3 THRAP3 THUMPD1 TIGAR TIMM10 TIMM10B TIMM50 TK1 TKFC TKT TLE3 TLN2 TM7SF2 TMED5 TMED9 TMEM11 TMEM41B TMEM97 TMF1 TMOD1 TMTC3 TMX1 TMX3 TNIP1 TNRC18 TNRC6B TOLLIP TOM1L2 TOP1MT TOP3B TOR1A TOR1AIP1 TP53 TP53BP1 TP53RK TPD52 TPD52L1 TPD52L2 TPGS2 TPI1 TPM1 TPM2 TPM3 TPM4 TPR TPX2 TRA2B TRAF2 TRAPPC10 TRAPPC13 TRAPPC3 TRAPPC4 TRAPPC8 TRIM24 TRIM41 TRIM9 TRIO TRIP12 TRIP4 TRIR TRMT1 TRMT112 TRMT61A TSC2 TSNAX TSR1 TTC1 TTC19 TTC27 TUBB6 TUBGCP5 TUBGCP6 TUFM TUT4 TUT7 TWF1 TXNL4A UBA1 UBA3 UBAP2L UBE2E2 UBE2G2 UBE2K UBE2N UBE2R2 UBE2V1 UBE2V2 UBE3C UBE4A UBFD1 UBL5 UBLCP1 UBQLN1 UBR5 UCHL3 UCK2 UFD1 UFM1 UGDH UGP2 UNC119B UNK UPF2 UPF3B UPRT URB1 URB2 USP13 USP15 USP16 USP24 USP48 USP8 UTP11 UTP14A UTP4 UTRN UXT VAMP3 VAPA VAPB VASP VDAC1 VDAC2 VDAC3 VLDLR VPS16 VPS18 VPS25 VPS26C VPS28 VPS33A VPS36 VPS37B VPS37C VPS45 VPS51 VPS53 VRK1 VTI1B WASHC2A WASHC2C WASL WBP2 WDCP WDR1 WDR11 WDR26 WDR41 WDR6 WDR72 WDR76 WDR77 WFS1 WHR1 WIPF2 WIZ WNK2 WWOX XPNPEP1 XPOT XRCC1 XRN1 XTBD1 YARS1 YBX2 YLPM1 YRDC YY1 ZC3H11A ZC3H11B ZC3H15 ZC3H18 ZC3H4 ZCCHC17 ZFR ZFYVE16 ZNF207 ZNF326 ZNF337 ZNF382 ZNF384 ZNF479 ZNF511 ZNF512B ZNF525 ZNF536 ZNF638 ZNF66 ZNF689 ZNF703 ZNF740 ZNHIT2 ZNRF2 ZPR1 ZRANB2 ZSWIM8 ZWILCH ZZEF1
